Gene lists read by software from the paper's tables and supplementary files (Rummagene). Names were converted to human gene symbols, whatever the organism studied; row order is not kept.

Genes (19): GALC, ST3GAL1, GPX3, FUT6, PIK3CA, SMPD3, B4GALNT1, LTC4S, CYP1A2, PLCB3, GPD2, CDIPT, PIGZ, SMPD2, LPL, IPMK, ACADS, DPM2, SGMS1
Column: DataSheet1.docx-2-Gene
Caption: Click here for additional data file

Genes (519): CD3E, BARX2, HTR2B, ABCB9, PDK1, GIPR, PTPRG, TNFSF14, TRPM6, PNOC, CD70, ADGRG3, NPIPB15, COLQ, BTNL8, BLK, BPI, AIF1, GPR183, RNASE6, CCL18, LIME1, NME8, CD7, UPK3A, HCK, CTLA4, CXCL9, RYR1, MAP3K13, CD96, CCR10, MAK, ADAM28, GYPE, MAP4K1, SLC15A3, PTGER2, CD1E, PDCD1LG2, ALOX5, CD19, TXK, CCL4, DUSP2, RASA3, SAMSN1, FLT3LG, ABCB4, IL1A, MAP4K2, SMPDL3B, CLEC4A, CSF1, CD79A, CD8A, CRTAM, MEP1A, ZNF442, TLR8, FCMR, CD300A, TEP1, BACH2, BCL2A1, KLRF1, HK3, CCR5, P2RY13, ACHE, RRP9, EGR2, PDE6C, RALGPS2, IL4R, ELANE, TNIP3, TOP6BL, CD1B, FPR2, CD69, CTSW, APOL3, SCN9A, GZMK, VPREB3, CLEC10A, CCL13, NKG7, HHEX, LTB, CXCL13, PKD2L2, PTGIR, DHRS11, ICA1, ASGR2, SKA1, SP140, FZD2, NCF2, CCL5, CD68, RSAD2, CD3G, C5AR1, S1PR5, MS4A2, NIPSNAP3B, CMA1, PLCH2, CAMP, PBXIP1, BEND5, RASGRP2, BRSK2, CCL14, CSF3R, SMPD3, TGM5, KIRREL1, RADX, ZNF135, TLR7, GPR18, MMP12, PADI4, NOD2, C5AR2, FLVCR2, ZFP36L2, KIR2DL4, MACF1, H2AC8, IL9, MS4A3, ADAMDEC1, IL12RB2, LST1, CD2, MROH7, BCL7A, TRAT1, SEPTIN5, PLA1A, IRAG2, SPOCK2, HESX1, ICOS, PRR5L, CD244, GNG7, CDA, SIT1, ADGRE1, IL4, MARCHF3, HLA-DOB, MS4A1, SH2D1A, LILRA4, GGT5, HNMT, CXCR5, STEAP4, CD72, LAT, ST3GAL6, PIK3IP1, WNT5B, MAN1A1, TEC, NCOR2, ASGR1, FES, IL33R, HIC1, NTN3, LEF1, CD209, CREB5, PPBP, IL2RA, CCL20, GZMH, CXCR2, IGSF6, SLAMF1, LAIR2, ITK, SLC12A8, EBI3, CD160, IFNA10, DEFA4, MMP25, ZNF165, CCL1, WNT7A, SEC31B, MNDA, STAP1, CD79B, CD6, CD37, MEFV, PDCD1, REN, CCL23, VNN1, NLRP3, RAB27B, BST1, ZBTB32, PSG2, KCNG2, CD1D, ZNF286A, CEACAM8, IFI44L, CCL8, ETS1, SOCS1, VNN2, FCER1A, IL3, BMP2K, LCK, NPL, DPEP2, ACAP1, OSM, FCGR2B, ACP5, SPAG4, RIPOR2, PRF1, GZMM, CD5, CD22, CXCL11, CD4, GSTT1, LTC4S, ETV3, SERGEF, PASK, TPSAB1, MICAL3, GAL3ST4, TRPM4, BFSP1, SKAP1, CA8, CD3D, TMEM255A, GPR171, TNFRSF13B, DPP4, LHCGR, PAQR5, SIK1, GPR65, NR4A3, BANK1, IL1B, CCR6, MS4A6A, NPAS1, ARRB1, PVRIG, IL5RA, DSC1, BCL11B, MXD1, HPSE, MAST1, GRAP2, CD1A, SLCO5A1, MMP9, FRMD4A, TRAF4, IL21, CD33, MANEA, FPR3, CD38, NCR3, PLA2G7, SLAMF8, AZU1, CLEC7A, CSF2, PTPRCAP, ARHGAP22, APOL6, GALR1, SLC12A1, CEMP1, SLC2A6, ZBTB10, KIR2DS4, ZAP70, C1orf54, CXCL3, EPB41, TNFRSF11A, CFP, CXCL5, ANKRD55, TREM2, ZBP1, CDK6, TNFRSF17, TRIB2, C3AR1, GPR25, P2RX5, HLA-DQA1, RRP12, DAPK2, CD180, FRMD8, KYNU, IL7R, IL26, MYB, KLRD1, CDC25A, GASK1B, NMBR, RNASE2, ST6GALNAC4, PGLYRP1, ANGPT4, FAM124B, TNFRSF4, EPN2, KLRC4, CCR3, KLRC3, PLEKHF1, CD40LG, MAGEA11, IL18RAP, FCRL2, CLIC2, KCNA3, FZD3, CHST15, NAALADL1, REPS2, DHX58, TTC38, MZB1, CCR2, CD80, MSC, DENND5B, KIR3DL2, AMPD1, S100A12, TNFAIP6, ATP8B4, EFNA5, NTRK1, LAMP3, NOX3, MAP9, FCGR3B, CD86, INKA2, TYR, DEPDC5, KLRK1, TSHR, CD40, MARCO, CPA3, LY9, RENBP, PCDHA5, ADGRE3, STXBP6, LAG3, CHI3L2, RGS13, PLEKHG3, DACH1, P2RX1, CEACAM3, IL2RB, CCDC102B, CXCR6, CHST7, APOBEC3G, ZNF222, PRG2, FRK, CYP27B1, IRF8, HSPA6, LTA, IDO1, RPL10L, ADRB2, TMEM156, CD247, FFAR2, UGT2B17, TCF7, CCL19, HPGDS, TREML2, PTGDR, APOBEC3A, FASLG, ADGRE2, UGT1A8, CD1C, SIRPG, GPR19, SEPTIN8, CCL17, RASSF4, LY86, CYP27A1, CTSG, FCN1, DCSTAMP, DGKA, QPCT, IFNG, HDC, BHLHE41, EAF2, CLC, ALOX15, EPHA1, P2RY2, GFI1, CCL22, CR2, GZMA, CHI3L1, KLRB1, LILRB2, FAM174B, TREM1, FOXP3, CDHR1, BRAF, CCL7, RGS1, RUBCNL, AQP9, CASP5, IL18R1, CDH12, CD8B, GZMB, RASGRP3, CD28, FOSB, CRISP3, ZNF324, SIGLEC1, IL5, UBASH3A, HAL, CLEC2D, CD27, LILRA2, SLC7A10, PGGHG, SELL, IL17A, CCR7, CXCL10, ORC1, MBL2, FCER2, ADAMTS3, IL7, HOXA1, CCND2, KIR2DL1, CMKLR2, FBXL8, LILRA3, HRH1, VILL, PMCH, TLR2, GPC4, P2RY14, PPFIBP1, ST8SIA1, CXCR1, CST7, TNFRSF10C, IL12B, PAX7, GNLY, KLRG1, SSX1, MGAM, AIM2, BIRC3, TBX21, FPR1, NFE2, COL8A2, RCAN3, SPIB, CRYBB1, P2RY10, TCL1A
Column: DataSheet2.xlsx-Sheet1-22_leukocyte_subsets_activation_states
Caption: Click here for additional data file

Paper: PMC8277939
